Source: Rummagene, which extracts columns of genes from supplementary tables. Genes are given as human symbols even where the study used another organism, and not in the table's order.

Genes (19): ROBO1 DRC3 IFNLR1 LDHAL6B DLX6 CENPV RBPJ TGM1 TDG HTT SRSF2 RNF213 POLR2A PTPRD NPEPPS CYP4A11 FKBP15 ZBTB40 PAPSS1
Column: ncomms9806-s3.xls-P1_LLE_-before-Unnamed_1
Caption: Supplementary Data 2Screened SNVs in the three paired MDS patients through whole-exome sequencing

Genes (18): FKBP15 PRAMEF10 IFNLR1 NALF1 POLR2A MED23 ZBTB40 KIAA0040 ITIH3 SRSF2 ASXL1 ROBO1 ANKRD11 TDG PTPRD NPEPPS CDC27 RNF213
Column: ncomms9806-s3.xls-P1_LLE_-after-Unnamed_1
Caption: Supplementary Data 2Screened SNVs in the three paired MDS patients through whole-exome sequencing

Genes (27): ZFHX3 CES1 RAD17 RBM10 FAM170B NT5C3A HCST U2AF1 SKA3 C15orf40 KRT3 ASIC2 ASXL1 IGSF3 YBX3 FBRSL1 GLRA3 FOXC1 ST8SIA1 LARP7 SORBS3 TAF1B FAM185A ELFN2 FZR1 NUMBL ARHGAP5
Column: ncomms9806-s3.xls-P2_LZL_-before-Unnamed_1
Caption: Supplementary Data 2Screened SNVs in the three paired MDS patients through whole-exome sequencing

Genes (29): SORBS3 GOLGA8B SPRR3 FAM185A NT5C3A GLRA3 HCST U2AF1 ASIC2 KRT3 MAFA KRT10 ELFN2 RBM10 ZMPSTE24 OR1E1 MAP3K9 FCGBP KIF20B FOXC1 FAM170B TRIM77 OR2T27 GTF2B CES1 NUMBL FZR1 ST8SIA1 IFNAR2
Column: ncomms9806-s3.xls-P2_LZL_-after-Unnamed_1
Caption: Supplementary Data 2Screened SNVs in the three paired MDS patients through whole-exome sequencing

Genes (63): ABTB3 TEX44 TIMM23 TNK2 KRTAP17-1 HHIPL1 STRC PHF14 GLIPR1L1 RIMBP3 SPRR3 BCLAF1 CDK11A PPP1R1C CYP2D6 ANKRD37 KDM6B DDX11 DHX9 CTNNA2 C2orf81 LDLRAD3 UPF3A PTPA FOXE1 KRT3 EXOC3L4 PABPC1 FCGR3B NMRK1 CCT3 PIBF1 DACH1 RELL2 ITGA7 ISM2 ADCK5 RAI1 TMPRSS6 LDLRAD2 GARIN5B FCGBP CD300E HSD17B1 ZC3H3 FMN2 KCNN3 SLC30A8 PDPR IRF2BPL FBXO7 CEP170 TRAPPC5 CSMD2 IARS2 FAM120AOS GOLGA8A SH3PXD2B RNF149 PSAPL1 ROBO2 KLHDC7A TET1
Column: ncomms9806-s3.xls-P3_YHF_-before-Unnamed_1
Caption: Supplementary Data 2Screened SNVs in the three paired MDS patients through whole-exome sequencing

Genes (51): DHX9 FCGR3B NMRK1 LDLRAD3 CELA3A ISM2 FMN2 CD300E DACH1 ADCK5 NKX2-8 CCT3 LDLRAD2 TRAPPC5 KRT3 CALHM3 GARIN5B FCGBP ANKRD37 DNAH7 SETD1B KLHDC7A MEST HERC1 CEP170 HSD17B1 TEX44 ZC3H3 TPSD1 SLC30A8 NOTCH1 OR13C5 EXOC3L4 CDK11A IRF2BPL C2orf81 NOTCH2 PABPC1 RELL2 UPF3A GXYLT1 PSAPL1 SPMIP4 MUC12 PHF14 PDPR ROBO2 PTPA RAI1 FAM120AOS CSMD2
Column: ncomms9806-s3.xls-P3_YHF_-after-Unnamed_1
Caption: Supplementary Data 2Screened SNVs in the three paired MDS patients through whole-exome sequencing

Genes (18): ANKRD11 UPF3A DHX9 PTPRD DNMT3A WT1 SRSF2 U2AF1 DICER1 KIF20B ROBO1 TET2 ASXL1 STAG2 ROBO2 SF3B1 RUNX1 GATA2
Column: ncomms9806-s4.xls-13_paired_patients-Unnamed_1
Caption: Supplementary Data 3Targeted sequencing information in additional 13 paired patients

Genes (9): ANKRD11 PTPRD EZH2 ROBO2 ROBO1 PHF14 RBM10 ASXL1 NUMBL
Column: ncomms9806-s7.xls-sequencing_information-Unnamed_1
Caption: Supplementary Data 6Targeted sequencing information in leukemia and lynmphoma cell lines

Paper: PMC4674765
